Paper: PMC11394624
Source: Rummagene, which extracts columns of genes from supplementary tables. Genes are given as human symbols even where the study used another organism, and not in the table's order.

Column: diagnostics-14-01995.nxml-Table_2-Location
Genes (7): TNNT2, LMNA, KCNQ1, MYH7, SCN1A, DEPDC5, TTN
